Paper: PMC5121623
Source: Rummagene, which extracts columns of genes from supplementary tables. Genes are given as human symbols even where the study used another organism, and not in the table's order.

Column: srep37721-s2.xls-normalized_data-Gene_Name
Caption: Supplementary Table 1
Genes (192): HDAC3 IL15 BCL2 CNTFR AKT2 PIAS1 IL1RN CCL3 ZC3H14 FASLG GPATCH3 STAT3 LTB MPL MYD88 IL13RA2 SOS1 FLT3LG PIM1 SPRY1 CCR5 IRF1 SPP1 CD70 IL24 SAP130 IL6R IL12A LIF CCR2 IL2RB TP53 PIK3CD IL12B STAT5B LRG1 OAS1 CCL2 STAT4 SOCS3 IL11RA SMAD3 EGFR MYC TSC1 PRLR CREBBP PIAS3 IL19 JAK1 IL22RA2 GHR CDKN1A IL7 JAK2 TNFSF8 MAP2K1 IL23A TLR4 SOCS2 TLK2 MTOR TPO IL13RA1 EDC3 PIK3R2 CCL8 CBL PTEN IRF9 IL1R2 IL6 MTMR14 VEGFA CSF3R IKBKG PIK3CB IL2 IL5 SOCS1 BAD MCL1 EPO IL1A IL2RA IL18 PIK3R3 MAPK3 FCGR1A JUNB CC2D1B BCL2L1 CBLC LIFR TNFSF10 PIK3R5 CSF1R TLR3 STAT2 CXCL3 CXCL2 CXCL10 CCL13 IL12RB2 IL22RA1 TLR6 IFNA2 SF3A3 AKT1 RIPK2 IFNA7 IL3 PIK3R1 PTPN11 CRLF2 EP300 MAPK1 NOS2 FAS PRL CCR1 IL10RA PIK3CG IL20RA STAT5A CCL16 IL22 IL9 COG7 STAT6 IFNG CCR3 PIK3CA CXCL5 PRPF38A CXCL1 EPOR AKT3 CXCL9 SPRY2 TNF SOS2 JUN CSF3 CCND3 MDM2 CCL5 OSM IL1B JAK3 IL20RB TSLP CCL7 CCR4 SYK TNFSF14 IL26 CSF2 TLR1 CXCL8 PDGFRA SPRY4 IL17A IL21 GRB2 A2M RAF1 IFNA17 CLCF1 STAT1 CCND2 IL3RA IL10 IKBKB CCND1 IL7R LEP IL5RA NUBP1 IL4R MAP2K2 CEBPD LEPR NFKB1 IL13 CCL4 CCR7 GATA3 IL23R IL11 HSP90B1 SMAD2
